Paper: PMC11946360
Gene lists read by software from the paper's tables and supplementary files (Rummagene). Names were converted to human gene symbols, whatever the organism studied; row order is not kept.

Column: mmc1.xlsx-Sheet_1-Gene
Genes (240): FLCN, SLC25A12, GAA, POU1F1, AGL, SACK1G, BBS2, TPP1, COL6A1, COL4A5, DNM2, FNIP2, PLP1, NIPAL4, APC, CUBN, CLN5, MC1R, TYR, LGI2, SERPINH1, LAMP3, COL1A2, CTSD, XDH, VWF, VLDLR, COL9A3, ADAMTSL2, PKLR, SNX14, SGSH, MTM1, ADAMTS3, SLC6A5, GDF9, SLC3A1, SACK1H, PDE6B, SGCD, CAT, ACADVL, ATG4D, CCDC39, ATP13A2, TTC8, P3H2, PIGN, SPTB, EDA, P2RY12, SLC45A2, PLA2G6, GH1, MFN2, INPP5E, DSG1, CNGB3, PRCD, LOXHD1, TBXT, FUCA1, ENAM, RAB3GAP1, SCARF2, NSDHL, KLKB1, NDP, GDNF, NKX2-8, FERMT3, HACE1, NEB, SLC37A2, GUSB, PSMB7, JAK2, ATP7B, NAPEPLD, HSD17B3, MKLN1, HEXA, CYP1A2, SLC12A6, SEL1L, ALPL, CNGA3, SGK3, LHX3, MPO, RYR1, MT-CYB, F9, PKP1, PRKG2, LARGE1, PDE6A, MIA3, BRAF, BEST1, ATF2, BTBD17, RAB24, MYO5A, MLPH, SLC27A4, KRT10, IQCB1, OCA2, DIRAS1, POMC, ADAMTS10, HES7, SOD1, HPS3, BIN1, ARSB, PLN, LRIT3, RETREG1, FAM20C, ADAMTS2, ALDH5A1, PRKDC, ITGA2B, MYO7A, CNGB1, C3, MYH9, VPS11, SLC4A3, EXT2, RASGRP2, TYRP1, NECAP1, PDP1, HCRTR2, ATP7A, FGA, ANLN, MFSD8, ARHGEF10, CLN8, NME5, MTBP, RPE65, ABCA4, DVL2, ADAMTS20, AMHR2, SUV39H2, ARSG, CCDC66, KRT16, GJA9, PCARE, KCNJ10, NDRG1, KCNIP4, FGF5, IDUA, VDR, VPS13B, RBP4, SAG, TPO, SBF2, COL7A1, ABCB1, F8, TSEN54, ANO6, LAMB3, ADAMTS17, PKD1, MANBA, LAMA2, AP3B1, ACP4, AKNA, IFT122, LAMA3, DNM1, PNPLA1, COL11A2, SLC2A9, SLC7A9, MICOS13, ASIP, ASPRV1, KIT, CNGA1, GFAP, GALC, RAG1, KRT71, SIX6, UNC93B1, TECPR2, BBS4, CNTNAP1, COL5A1, PPT1, MOCOS, CAPN1, YARS2, CHRNE, RHO, COL1A1, HIVEP3, ABCB4, PITRM1, PFKM, CLN6, MSTN, F7, MFSD12, CYB5R3, SGCA, COL4A4, SCN8A, HEXB, ITGB2, COL6A3, SLC5A5, GLB1, IL2RG, CHAT, DMD, G6PC1, CLCN1, L2HGDH, SPTBN2, ABHD5, PTPRQ, ITGA10, PLEC, HSF4, BMP3, TUBB1
